Paper: PMC8058386
Source: Rummagene, which extracts columns of genes from supplementary tables. Genes are given as human symbols even where the study used another organism, and not in the table's order.

Column: Data_Sheet_1.docx-1-Name_alias
Caption: on studies where both presence of APBs and C-circle assays were used for ALT-detection (**Supplementary Table S4**)  Click here for additional data file
Genes (21): PTGES3 RUVBL2 TEN1 STN1 IPO7 HSP90AB1 PARN GAR1 NHP2 TERT RAN DKC1 RANBP2 NAF1 HSP90AA1 NOP10 KPNA1 WRAP53 RUVBL1 STUB1 CTC1

Column: Data_Sheet_1.docx-2-Symbol
Caption: on studies where both presence of APBs and C-circle assays were used for ALT-detection (**Supplementary Table S4**)  Click here for additional data file
Genes (149): KMT5C HDAC7 NR2C2 CTC1 IRF1 RFC2 RAD51C UBE2D3 NAT10 POLD4 EID3 XRCC3 VDR DNA2 AR MAZ ROCK1 UBE2I MBD2 ACP1 SPHK2 BRCA2 RFC5 ZEB2 CCT7 RYK BAZ2A RUNX2 KLF2 IKZF1 MZF1 UCHL1 CTCF NADK RAD51 MEN1 POLH NR2C1 TCF7 RAD51AP1 POLA1 SRC ERCC4 TOP2A CERS1 AASDHPPT POLD3 ERCC5 RFC1 MRE11 SLX4 PCK1 SEPHS2 ZBTB48 SLX1A CCT2 PIF1 SP3 H3-3A POLE3 PDGFRA SNAI1 CERK CDKN1A MCPH1 PPARG POLD2 HNRNPA1 POLD1 BLM RAP1A ATRIP ZSCAN4 WT1 PINX1 TEP1 PITX1 JUN MICA MXD1 HNRNPK RFC4 TEN1 CBX3 TP73 PRIM2 RIF1 PML FEN1 CCT4 CAMK2G RB1 SUMO1 SMAD3 DNMT1 ACAD10 NR2F1 ZNF827 WRN SP100 TAL1 NR2F2 POLE CEBPB MAD1L1 XRCC5 HNRNPC SMG6 PI4K2B MUS81 SUMO2 TP53BP1 NSMCE2 CCT5 RAD50 E2F1 RAPGEF3 RPS6KB2 MAP4K3 BHLHE40 POLA2 MAPK8 RTEL1 POLE4 RFC3 PARP2 HNRNPU LIG1 NBN MAP3K5 RPA3 TCEAL7 MCRS1 ARID1A PRIM1 POLE2 DEK CEBPA RINT1 XRCC6 TOP3A MORC3 SMC6 KDM1A SUMO3 BMP7 SMC5 FANCA TP53

Column: Data_Sheet_1.docx-2-Symbol_1
Caption: on studies where both presence of APBs and C-circle assays were used for ALT-detection (**Supplementary Table S4**)  Click here for additional data file
Genes (182): DMPK NFKB1 PTGES3 PAX8 CDKL2 ZNF148 RELA YES1 FGFR3 NTRK1 MSH2 CCT6A APPL1 GAP43 HIF1A MAP3K3 EDN2 RPA1 GNE AKAP8 E2F4 PTPRG NOP10 TNKS2 TERT SENP6 NFATC2 PMS2 CTNNB1 FLI1 YWHAQ COQ8B DNAJC3 NAF1 E2F6 MYB E2F3 HNRNPA2B1 TFAP4 AVPR1B MAP2K7 BRSK2 CCT8 CCT3 SUPT5H GAR1 IDH1 NEK2 CHEK1 RUVBL1 GLI1 DAXX PAK5 DLG4 CPSF4 XRCC1 DKC1 DHX36 SPA17 FGFR4 USP22 TFAP2B LGALSL CASK TFAP2A HDAC8 PRKAR2B NEK7 MET RPS6KA4 FES CLK3 STK26 IRAK1 PAX5 JUND WRAP53 KSR2 ETS1 HNRNPD ASF1A RPS6KA5 CDKN2B AURKA BMP2K CAMK2A RPRD1A ESR2 STK16 MAP3K1 RUVBL2 NEK4 EPHA6 MALT1 PARM1 HOXA7 ROCK2 TOX4 TNKS RAC1 SOCS1 ASF1B NHP2 STRADA CSNK2A1 NFAT5 STAT3 MITF DUSP10 MYCN JAK2 MAP3K4 GLI2 HMGA2 MAPKAPK5 PPP1R1B PRKD2 NUDT14 E2F2 PKIB WHR1 GREM1 MYC MAX DCK CD7 EWSR1 ANGPT4 PRKCQ BDKRB2 CHEK2 EPHA4 FANCL ETS2 ETV4 STAT5A AURKB DLG2 GRHL2 SHQ1 STING1 TCF7L2 PPP1R17 NVL CDK20 MAP3K2 PIK3C2B KLF4 NOS3 HMGN5 MAPK14 IQCH SNRPE POT1 MVK NEK8 RFPL3 TNIK IP6K3 ATRX ETV1 E2F5 SMARCAL1 EIF2AK4 ELP1 PRKCSH MAPK1 NEK6 MAPK15 PNKP ESR1 MAPK3 CTCFL DTYMK UGP2 MAST1 MPZL1 LCP2 SCYL1 HSP90AA1 PRKAR2A HSP90AB1

Column: fgene-12-662464.nxml--Name_alias
Caption: their interaction partners and functional role (Figure 1). Overall, we identified 38 (ALT) and **2**  The TEL pathway nodes with activating (+) or inhibiting (−) effectsTERTTERCDKC1Pontin/ReptinRUVBL1RUVBL2Recruitment to telomeres and synthesisCST complexCTC1STN1TEN1
Genes (16): NOP10 NHP2 STUB1 RANBP2 NAF1 GAR1 RAN PARN DKC1 IPO7 TERT WRAP53 PTGES3 KPNA1 HSP90AA1 HSP90AB1

Column: fgene-12-662464.nxml--Name_alias_1
Genes (7): STN1 TERT RUVBL2 TEN1 CTC1 DKC1 RUVBL1
